Paper: PMC9950798
Gene lists read by software from the paper's tables and supplementary files (Rummagene). Names were converted to human gene symbols, whatever the organism studied; row order is not kept.

Column: NIHMS1872532-supplement-Supplementary_material.docx-1-Gene
Caption: the HTML output file from the analysis of one single sample are reported in **Figure S1 in the supplemental information online**
Genes (60): GNAT2 CNGB3 RPGR RBP3 IMPG2 DHX38 TULP1 MYO7A COL9A3 TRNT1 TUB CFAP410 CERKL GPR179 HPS6 MERTK RP1L1 CRB1 EYS IFT140 MFSD8 ADGRV1 TTLL5 POC1B GUCA1A GPR143 CLN3 CDHR1 PROM1 CEP290 LCA5 YAP1 NMNAT1 KIF11 ATF6 RPGRIP1 AHI1 KCNJ13 USH2A GUCY2D SPATA7 RP1 BBS1 PLA2G5 COL18A1 PDE6B PDE6A ADAM9 CDH3 IQCB1 TRPM1 AGBL5 SRD5A3 DRAM2 CRX LRP5 NYX ABCA4 CNGB1 ARL2BP
